Paper: PMC3735596
Source: Rummagene, which extracts columns of genes from supplementary tables. Genes are given as human symbols even where the study used another organism, and not in the table's order.

Column: pone.0070398.s002.doc-0-Table_S1_Summary_of_total_numbers_of_proteins_identified_between_A4-P_and_A4-T_cells_through_2DE_analyses_followed_by_MALDI-TOF-TOF_MS_MS_identification_1
Caption: proteins were identified as being expressed in A4-P and A4-T cells respectively (Fig. 1C; **Table S1**)  Summary of total numbers of proteins identified between A4-P and A4-T cells through 2DE analyses followed by MALDI-TOF-TOF (MS/MS) identification. (DOC)  Click here for additional data file
Genes (9): ANXA5, CTSD, GNA11, KLHL9, MYO3A, PIBF1, PRDX4, RCN1, RXRG

Column: pone.0070398.s002.doc-0-Table_S1_Summary_of_total_numbers_of_proteins_identified_between_A4-P_and_A4-T_cells_through_2DE_analyses_followed_by_MALDI-TOF-TOF_MS_MS_identification_3
Genes (34): ALB, ATP5F1B, ATP5F1D, B2M, CBX5, CCT3, CCT8, CLIC4, ECH1, EEF1A1, ENO2, FKBP4, HNRNPH1, HSPD1, KPNA4, MAGOH, MYO1D, NPM1, PDIA3, PKM, PRDX2, PSMA1, PSMB3, PSMC2, PSMC4, RAD50, RNASEL, RNH1, SCRN1, SNRPF, SOD1, SSR4, TUFM, XRCC5

Column: pone.0070398.s002.doc-0-Table_S1_Summary_of_total_numbers_of_proteins_identified_between_A4-P_and_A4-T_cells_through_2DE_analyses_followed_by_MALDI-TOF-TOF_MS_MS_identification_5
Genes (31): ACTN4, BTRC, DIABLO, EEF1B2, ENO1, GDI2, GLS, GNAI3, GNB1, HIBADH, HNRNPK, HSPA5, KPNB1, KRT10, LMNB1, LMNB2, NDUFS1, PARK7, PPP1CB, ROCK2, RPLP0, SRSF1, SRSF3, SULT1A3, TLK2, TNPO1, TPM4, TUBA1B, UBA1, UQCRC1, VIM

Column: pone.0070398.s002.doc-0-Table_S1_Summary_of_total_numbers_of_proteins_identified_between_A4-P_and_A4-T_cells_through_2DE_analyses_followed_by_MALDI-TOF-TOF_MS_MS_identification_7
Genes (48): ACTG1, AHCY, ANXA1, CALR, CAPN2, COPS4, EEF1D, EIF3E, EIF3H, EIF4A1, ERLIN2, ERP44, EZR, GALK1, HNRNPC, HSP90AA1, HSP90AB1, HSP90B1, HSPA1A, HSPA9, HSPB1, IPO5, JUP, KRT16, KRT18, KRT19, KRT8, MVP, NFYC, OAT, P4HB, PCBP2, PCNA, PDIA6, PMPCA, PRDX3, PSMB4, PSMB6, RUVBL1, RUVBL2, SET, SMS, TBCB, TCP1, TPT1, WARS1, YWHAE, YWHAQ

Column: pone.0070398.pdf-1-Gene
Genes (21): ANXA5, CCT3, CLIC4, CTSD, EEF1A1, ENO2, GNA11, KLHL9, KPNA4, MYO3A, NPM1, PDIA3, PIBF1, PKM, PRDX4, RCN1, RNASEL, RXRG, SCRN1, TPM1, XRCC5

Column: pone.0070398.pdf-2-Gene
Genes (22): ATP5F1B, ATP5F1D, B2M, CBX5, CCT8, ECH1, FKBP4, HNRNPH1, HSPD1, MAGOH, MYOD1, PRDX2, PSMA1, PSMB3, PSMC2, PSMC4, RAD50, RNH1, SNRPF, SOD1, SSR4, TUFM

Column: pone.0070398.pdf-3-Gene
Genes (19): ACTN4, GLS, GNAI3, GNB1L, HIBADH, HNRNPK, HSPA5, KPNB1, LMNB1, NDUFS1, PPP1CB, ROCK2, RPLP0, SRSF1, SRSF3, TLK2, TUBA1B, UBA1, UQCRC1

Column: pone.0070398.pdf-5-Gene
Genes (18): COPS4, EEF1D, EIF3H, EIF4A1, HSP90AB1, HSPB1, KRT16, MVP, NFYC, PCBP2, PCNA, PSMB4, SET, TBCB, TCP1, TPT1, YWHAE, YWHAQ

Column: pone.0070398.pdf-6-Gene
Genes (18): ANXA1, CALR, CAPN2, ERLIN2, EZR, GALK1, HNRNPC, HSPA1A, HSPA9, JUP, KRT19, OAT, P4HB, PMPCA, PSMB6, RUVBL1, RUVBL2, WARS1
